Source: Rummagene, which extracts columns of genes from supplementary tables. Genes are given as human symbols even where the study used another organism, and not in the table's order.

Genes (25): IGFL1, ZYX, PXDN, APLN, TUFT1, CDC23, FKBP4, ELK3, TMEM250, UHRF1, OAS3, DAZAP2, ZDHHC12, PIM2, SSR3, CCNK, NUAK2, INHBA, RBBP9, SLC25A6, GALNT3, TMEM245, RPN2, NHSL3, ECH1
Column: 41598_2021_Article_93616.nxml--miR-378a_overexpression
Caption: potentially regulated by miR-378a in keratinocytes at each time point were listed in Table **1**  The top (up to 25) down- or up-regulated genes related to miR-378a overexpression or suppression48 hHIST1H1CHIST2H2AA3LUZP6HIST1H2BDHIST1H2ACIL1RL1HIST2H2BECRCT1TMEM250SSR3AKAP12BOLA2MCTP1G0S2CSF2RNASE7MMP1GPAT3FLNCSPRR2GCST6ULBP1INHBAHYPKLINC-PINT

Genes (25): SLC25A6, RAD51AP1, CCP110, KIF3B, ELK3, INPP5D, GALNT3, PIM2, APLN, IGFL1, OAS3, KRT7, ZDHHC12, RPN2, MSH5, CCK, NOTCH1, KRT13, ZYX, SNAPC1, UHRF1, C4orf46, FKBP4, RBBP9, SLC6A9
Column: 41598_2021_Article_93616.nxml--miR-378a_suppression

Genes (25): GSE1, SMAP1, CDK19, STMN3, NTSR1, KCNC4, SESN3, GOLGA7B, ARL4D, PTPRZ1, NRBF2, BANF1, ERCC5, JAG1, EREG, CALU, TAPT1, HMGA2, MET, SLC36A1, SNCA, SLC45A4, CXCL14, PTPMT1, FAM110C
Column: 41598_2021_Article_93616.nxml--Unnamed_2

Genes (24): GJB6, NDRG4, MMP10, CEACAM6, KCNC4, PKIB, EPHX3, ABLIM3, GOLGA7B, ACKR3, PNLIPRP3, AKAP12, LY6D, SERPINB1, TNNT1, CASP14, COL5A3, MMP1, ATP12A, NTSR1, FUT3, ALOX15B, IL36G, TTC39A
Column: 41598_2021_Article_93616.nxml--Unnamed_3

Genes (7): TGFBI, ACKR3, OLFML2A, CYP26B1, GDPD2, NUDT18, SCN4B
Column: 41598_2021_Article_93616.nxml--Unnamed_4

Genes (20): TUBA4A, BCL11A, CYP26B1, CXCL14, SYT8, BMP4, TP73, LGALS9B, IL33, CCDC88B, MAPK11, CASP14, LGALS7, PTGS1, SCN4B, OSBPL7, KREMEN2, CRIP2, IFI44L, TNFSF10
Column: 41598_2021_Article_93616.nxml--Unnamed_5

Genes (23): GPRC5A, ZFP36L1, CEACAM6, ATP12A, SLC6A14, GSDMA, BOLA2, ESM1, SPRR2A, FOXQ1, HEPHL1, TMPRSS11E, OXTR, HSPA6, KRT19, MUC1, FAM25A, GAB2, NDRG2, IL1R2, BIRC3, CST6, CRCT1
Column: 41598_2021_Article_93616.nxml--Unnamed_6

Genes (23): ULBP1, MCTP1, H1-2, MMP1, H2AC6, CST6, SPRR2G, RNASE7, H2BC5, G0S2, SSR3, HYPK, CSF2, FLNC, IL33R, H2AC18, CRCT1, AKAP12, H2BC21, INHBA, GPAT3, BOLA2, TMEM250
Column: 41598_2021_Article_93616.nxml--Unnamed_7

Paper: PMC8270917
